Paper: PMC13647786
Gene lists read by software from the paper's tables and supplementary files (Rummagene). Names were converted to human gene symbols, whatever the organism studied; row order is not kept.

Column: v1.xml-Table_4-Classes
Genes (13): C12orf57 NUCLEOLIN C4A C9 C3 SUPT20H C5 TBL1XR1 PLAC8 BBS9 C6 C2 C7
